Paper: PMC4932749
Gene lists read by software from the paper's tables and supplementary files (Rummagene). Names were converted to human gene symbols, whatever the organism studied; row order is not kept.

Column: 12915_2016_279_MOESM2_ESM.docx-1-Table_S2_hnRNP_A1_regulated_cassette_exons_in_disease-associated_genes
Genes (29): FN1, USP8, KAT6A, PICALM, OFD1, CENPE, SNX14, IL4R, TPM1, MFF, PLOD2, MTRR, PFKM, GNAS, DST, UQCRB, NONO, PALB2, FBXO38, PIGN, MRI1, LAS1L, TUSC3, DICER1, RPS24, ASPH, KYNU, KIF23, RAB28

Column: 12915_2016_279_MOESM4_ESM.xlsx-Cassette_Exon_Binding_Peaks-hnRNP_A1_binding_peaks_in_cassette_exons_including_50_bp_in_flanking_introns
Genes (166): INPP5B, CYBC1, BRD8, DEPDC1, IP6K2, SYCP2L, KIF23, UBE2C, FHL3, SNRNP70, VWDE, AKAP12, VAPA, RPL17, FRMD5, XRCC6, MAPKAP1, SMC6, HNRNPA1, LTAP1, ZCCHC7, FOXK2, ANXA2, PLAGL1, BRCA1, ACAD9, D2HGDH, HIRIP3, EPB41L2, TAOK1, ZNF146, BRD9, ANKRD10, ITGAV, TATDN2, CLHC1, RAB1A, ZNF589, YWHAE, EIF2B5, SPINK13, AKAP1, TOP2B, COL12A1, TUG1, RTKN2, EEF1A1, ACTB, CLCC1, ASPM, HSPA8, MET, TFB1M, SORBS2, ZFAND6, RANGAP1, ZNF587B, SON, RPL30, ADAM10, RBM6, NCAPG, CASP8AP2, GOLGA4, ALG11, MINDY3, LDHA, CAST, PARPBP, ARHGAP5, TSLIG1, NSA2, HINT1, UPF3A, HELLS, IFT80, SENP5, CTNNA1, UQCC1, NUMA1, AKNAD1, FZD6, RAP1B, SFI1, GABRE, RPL17-C18orf32, SPEG, HSP90B1, MATR3, DDX3X, PTEN, LETMD1, EEF1D, NASP, MED31, WAC, CLK4, USP3, CALM2, ODF2, SLC39A6, SRSF7, ZNF644, PDCD5, RPS3, DNAJA1, NSD1, DNM1, VPS45, NDUFAF7, GOLGB1, PPIA, ABCF1, WARS1, BCS1L, NBPF10, ADARB1, RPE, DYNC2H1, ZFX, PHF14, SEC31A, TMEM14B, ATP2A2, TSC1, SAE1, MBD4, CCDC14, NONO, MBNL1, MGST1, MIS12, BTBD7, SRSF10, IFI44L, TSC22D2, ENTR1, MAP2K3, PPOX, ZNF195, NBEAL2, SLMAP, MDM4, NACA, LRR1, UBE2K, PIK3C2A, PPP6C, CALU, SERF2, EIF4G3, CDKL1, PKM, CCT3, N4BP2L2, JKAMP, NKTR, IGF2BP3, CNIH1, USP33, IL6ST, SEC11A, DPP8, KCNK1, INO80E, ZC3H11A

Column: 12915_2016_279_MOESM4_ESM.xlsx-Gene_Expression-Gene_expression_changes_in_hnRNP_A1_knockdown_FDR_0_1
Genes (1100): SERPINB1, CCNA2, CTSL, SNIP1, SNX12, CORO1B, PARP4, CCL2, VIRMA, CDKN1A, PITHD1, GLIPR1, PMP22, HACL1, TMED5, NUCLEOLIN, LAMB3, PPP6R3, MAPK6, SAR1A, SLC20A1, PKIB, KLHL15, ASXL1, SLC12A2, INTS1, SLC2A12, AP2B1, MYO1C, INSIG1, HIPK3, BCAS4, ARFGAP2, TGFBR2, ANP32E, ABCC3, SMPD1, CHD1, PANK3, H3-3B, KIF26A, RASGRP1, TCTA, SREBF1, CACNA2D1, ACOT9, CMTM6, GOLGB1, CBX1, PTPRA, APEH, ADAR, MAN2A1, ALDH18A1, CDH13, GBA1, GFM2, PPT2, IFI44, RNF4, CCNF, IL7R, BCAP29, TPRA1, DST, CCNL2, SMC1A, MYC, CFL2, SMPD4, RRP15, PNRC1, PAFAH1B2, LTAP1, BCCIP, ATP11C, GOLGA2, SACS, TCOF1, PRDX5, IDH1, BTBD3, LAMB2, SLFN5, SDC1, LGALS1, P3H1, TM9SF3, TNC, MCM6, HPD, IGSF3, SMIM13, LAGE3, TMBIM6, NFE2L3, TRAF7, DPP3, CTDSPL2, IL1RAP, NPTX1, ARHGAP21, KIF23, GDA, EIF5, KCNK3, MXRA5, CAPN2, IRAK2, ARIH2, TRAM1, LMO7, FKBP10, ST6GALNAC4, SGMS1, GRPEL1, AGPS, DTX4, PRRX2, ACSL4, CUX1, PLA2R1, CLNS1A, FYCO1, EARS2, ITPRIPL2, BZW2, CZIB, TMEM64, PAICS, PSMD4, PALMD, MBNL1, STK39, SPATA2, HSP90B1, PIGW, MTMR12, RNPS1, FSTL3, ZC3H12C, HSP90AA1, CCT5, PPP1CC, TUBB2A, FLVCR1, COL8A1, DDX5, PICALM, ACADM, GPR153, DBN1, EMC10, CLPTM1L, ABR, FBLIM1, MAP3K12, TNFRSF10D, FAM222B, FSCN1, HPDL, APPBP2, NUDT4, SH3BGRL2, STIM2, DERA, SLC16A6, RDH10, ERO1A, PACSIN3, FLVCR2, CCDC51, CSRP1, CRIP2, POGLUT2, RHOA, TMEM237, GAN, CTU2, NOLC1, CILK1, NIPSNAP3A, ZNF529, SCML1, KIRREL1, UHRF1, TCERG1, GLO1, DCAKD, CYFIP2, EDIL3, COL15A1, BLCAP, XPC, LPCAT3, SGPL1, PYGL, SLC7A11, HSPA9, NDUFAF3, TMX3, ARC, XPO4, NELL2, MYL6, ESD, ALDH3A2, KYNU, FOXQ1, GABARAPL1, SERPINI1, CDC25B, B3GALNT1, KLF10, PGM2, SDE2, TCF7, EPDR1, POP1, MRAS, CNN3, TLK1, SSH1, CEP78, TXLNA, TNFRSF12A, CAPNS1, LRP11, MAP2, VDAC1, ANAPC5, MICU1, MT-CYB, ATP10D, FUCA2, SLC1A4, SRPRA, MAP3K20, IFRD2, TGFBR1, LAMA4, TTL, NAA50, RRP1B, MAT2A, UGDH, COL4A1, AKR1C1, TRAP1, ZNFX1, NREP, SMYD5, CIAO2A, SYNC, MMS19, HECTD3, CDH2, GPRC5A, CKAP4, TCP11L1, NACC1, INTS11, FER, EMC7, COX7A2, NOP56, NEK6, DUSP2, PLA2G4A, C3, RECQL, DDAH1, CLIP4, COPS2, TUBB6, NFATC4, LOXL2, PIEZO2, PLD3, NFE2L1, RAB11FIP1, GOLT1B, ALG1, UGGT1, FOXM1, DENR, RUFY1, CBFB, GLUD1, TTC3, MT-ND1, TLR4, UBA2, AKR1C3, GCNT2, IREB2, SCML2, RALGDS, ADAM12, TMEM9B, ABCE1, MRS2, TWSG1, PTPN14, NAB2, NEK10, ATP9A, L1CAM, DGKD, HSPA12A, CHST3, PUDP, F3, RNF130, SLC23A2, UBFD1, SETD7, NAV1, SMARCA1, MOB3B, FBXO5, GBP1, KRCC1, MKI67, DOT1L, GSTCD, MBOAT2, IARS1, MCL1, CACUL1, ARPP19, RDX, ILK, MCRIP2, NAP1L1, YWHAZ, CNOT1, BIRC3, NCBP2, MAN2B2, RAB31, PTGFRN, ATRX, PDGFA, ARPC5, MAGT1, FTL, LPL, ISG15, IMPDH2, NANS, AHNAK2, RASSF3, OLFM1, USB1, MTNAP1, U2AF2, RBM19, PHLPP2, MSLN, TROAP, SFN, DNAJC10, ARPC1B, CASP4, MARCKSL1, TBC1D4, GM2A, RASEF, CCDC85C, PKP2, KHSRP, NUP155, PACSIN2, ZC3HAV1L, KMT2E, LUZP2, FASN, C4BPA, ZNRD2, PTP4A2, GRAMD2B, CACYBP, VBP1, ATXN2L, MT2A, ANXA3, SAMHD1, CD63, PDCD4, SPSB1, MAN1B1, SAMD4A, HPCAL1, LTBP1, C11orf58, KCNG1, PPA2, SYNCRIP, AMD1, ANAPC16, PPM1H, JPT1, KHNYN, AP4E1, TMEM168, PIK3R3, ATF4, PDGFC, LATS2, DENND4B, SF3B3, PDIA4, AIDA, GLIPR2, SLC39A1, IGF2R, PIM3, GPR157, TAF13, IGF2BP1, BMP6, TMSB10, NCEH1, FBXO32, FBLN1, PODXL2, OAT, FIBCD1, MICB, NARF, LNPEP, RCAN1, MKRN1, TRIM14, HTRA1, CIRBP, ORC1, BAP1, ANKRD1, CSRP2, AARS1, RNF11, MRPS18A, SLC38A10, IPO7, RASIP1, IGFBP6, SRD5A1, NDUFA5, SOD2, USP22, FOXN2, UCK2, COL4A5, GCN1, HMGA2, ENTR1, DPY19L1, NF2, TPM4, TOMM34, HNRNPH3, UGCG, LONRF3, ST6GALNAC6, CLIP2, HMCES, CRTAP, ATG9A, EEF1A2, FXR2, DPY19L3, TNFAIP1, NDC1, SPINK4, DKK3, TRAM2, TTC13, TSPAN12, KANSL2, SGSH, RCN3, PTPRJ, MAPRE1, TPM1, N4BP2, IDH2, SEMA3C, WNT10B, ALCAM, BASP1, UBR1, ATP5PB, CD109, PODXL, CCDC80, WBP11, UNC45A, SFXN5, CDK2, MFSD12, ITGA5, PLP2, ARF3, RFX5, ZBTB7B, GEMIN5, PFKP, FEM1B, ODR4, CASP9, CDYL, LMNA, ADAM17, CNPY4, RFK, ASNS, HLTF, ZNF367, FOXRED1, CFAP20, CLUH, PSMB2, SH3GL2, KTN1, CENPI, TP53I3, ACTG1, FBN1, MKNK2, SCARB2, FUBP3, CT83, AK4, CALM1, EID3, FOLR1, CA12, HNRNPA1, PXN, PSAT1, DONSON, OXSR1, ARHGAP23, NUB1, NBEAL2, SH3BGRL3, FAM234B, USP14, BAZ2A, DCLK1, CDC7, SKA2, SLC26A2, PMPCB, ARMCX3, DSN1, C1orf198, SLC7A2, C22orf39, BMF, IDS, TSPAN4, MEST, KLHL13, BEGAIN, AGO4, BIRC2, COL18A1, TMEM33, BCL2L1, ARPC3, TMEM101, MAP2K3, AGBL1, GLUL, AMMECR1, COPS7B, WDR1, TAGLN, SLC25A12, TRMT1, PPM1G, AKAP12, ZFP36L1, IGBP1, ARHGEF40, ADAM15, TUB, HTATIP2, HCCS, KAT5, RNF213, CLIC1, MDK, PPIP5K2, UQCC5, OGDH, NDFIP2, TMEM248, TULP3, PRAG1, FN1, OTUD4, SLC9D1, CRLF1, HCFC1, WASHC4, SH3RF1, FNBP1L, RHOQ, MEAK7, CTDSP2, UBE2V2, KLHL42, VPS8, CMPK1, MT-ND5, GGA3, ADAMTS8, ERGIC3, ZC3HAV1, DDIT4, AMFR, CGGBP1, POLR2A, TNPO1, ZNF860, SLC11A2, GABRE, ATM, KIF5B, MYBBP1A, RSU1, TOMM20, ZNF664, DPYSL2, TFAM, MYPN, SLC16A1, MYH9, COPG1, CCDC50, SCAP, CCN5, SUMO2, CERK, RNF167, GPR180, PDK1, SESN3, TXNIP, H4C5, DDB2, SLC30A5, DENND5B, MTMR4, PURB, TUBA1A, SLC25A46, FAM133A, SFXN3, COPB1, PPP1R2, RSL1D1, SQSTM1, POLR2L, CARNMT1, OBSL1, NEK7, GSN, SLC30A1, ARSB, SLC43A2, PFKFB2, WRNIP1, KRT7, STAG2, SLC15A4, IDE, STAG1, GFPT1, HAS2, ZCCHC2, PDE3B, PCNX3, SPEN, CTNNAL1, ZBTB5, EFNA1, LTBR, FOSB, FLNA, DCAF7, PSMG3, NACC2, CTSB, PDXK, BTG1, ETF1, SLC35D1, FKBP4, SLC7A6, DHRS3, ITGA11, MEGF9, SENP2, RETREG1, DPM2, IRS2, MED28, CCN2, PABPC4, DNMT3A, FERRY3, TRAPPC11, NFIA, SNRPC, GSTM4, CAPN15, UBLCP1, PTGES2, PLPP3, DCK, MTDH, UNC119B, PUS7, PABPC4L, ST7L, ITGA1, CMKLR2, IL6, TGFB1I1, MYL9, NBPF1, CYP1B1, PSMG4, RAB8B, IGFBP5, COL4A2, ZDHHC3, RHBDD2, WDR43, CREBRF, AXL, STAT5B, ANKRD40, CRELD2, SACK1D, AQP3, PNMA2, SCAF11, H2BC12, CD9, PBX2, FOSL1, BMERB1, PPP3CA, C4BPB, FKBP9, SAMD12, UNK, DUS1L, TBC1D16, NOP58, PPT1, DAZAP2, STK10, UTP14A, MAL2, COL4A4, LMBR1, CHIC1, RARS1, ARNT, NNT, VPS41, SULF2, COA7, POLD2, RIMOC1, POLR1B, SLC16A3, DDAH2, ATL3, MRTO4, MFAP2, SLC3A2, MPC1, TPM2, ME1, ZFYVE27, POLG, USO1, ANKRD52, AMBRA1, INF2, ITGAV, NCR3LG1, DDIAS, SPPL2A, TSPAN9, FN3KRP, TMEM87B, GINM1, MTF2, PPP4R3A, ZNHIT1, SELENOT, ATP8B2, DSP, NPNT, AGO2, B4GALT1, ATF6B, STOM, PGAM1, PLEKHB2, METTL9, SETX, DELE1, DYNLT1, REXO1, SH3BP5, EFEMP1, RABAC1, PPIF, MORC4, VLDLR, MPV17, H2BC9, SEC24D, TDP2, KLHDC4, ITGB1, RC3H2, NUP153, SLC25A43, BRI3BP, GALNT10, HMG20B, PGAM5, SERAC1, CSE1L, PYROXD2, BTBD1, NPR1, SFXN4, CPLANE1, MAGED2, SUZ12, TUFM, EFCAB14, AMIGO2, YOD1, TXNDC12, POLQ, DLX1, MXD4, YTHDC2, HERC4, UNC5D, OPTN, COMMD2, CDC42, RXRA, HOXA10, LITAF, ITGA2, KIF20A, ELK4, HYOU1, HMGN2, IQCB1, RPS6KA4, TFB2M, ENTPD7, ANXA4, FAM114A1, MYADM, DICER1, YWHAB, GDI1, NAA25, GLB1, AHR, SLC48A1, WDR36, LENG8, PERP, IL11, PAM, TAF7, UBE2Z, SDC2, SH3BGRL, RANGAP1, SNCG, GLCE, LOXL4, CALD1, PPARGC1A, TMEM106C, IL27RA, GPI, SLC6A8, MYOF, TMTC3, SIGMAR1, NES, EIF1AX, SCRIB, CHP1, ZDBF2, KCTD15, GRN, NDUFAF8, PMVK, GCLM, SERPINE2, GALNT13, PPP1CA, GPKOW, ARL6IP1, TMOD3, RAB23, PGK1, MYOCD, ENOSF1, DISP1, TRAK1, HEATR5B, VGLL4, MZT1, SPOCD1, PPIC, MATN2, FAM107B, WNT5A, RFXANK, PXDN, PARVA, CCNG2, BLOC1S6, KLHL21, ACO1, POLR3G, PHTF2, FSTL1, SGK1, CDC25A, CGA, GBP2, TSN, MT-ND4L, PELP1, INO80, OGT, RBM3, PTPN13, IPO8, MSRB3, ENG, IGF1, KPNA6, TSR1, AJUBA, PLEKHA2, RAC1, TNFAIP2, GGPS1, CCND1, ECEL1, TNS3, CCDC43, RPS27L, AKR1C2, STXBP4, MANF, PSKH1, NT5E, PSMA7, DYNC1LI2, KCTD20, STARD7, MT-ATP6, RPL15, NUPR1, ERLIN2, BRD8, IPO11, TAGLN2, RAP2A, SLC5A6, CD55, DOK7, SLC4A7, AGPAT2, TEAD2, SYNE1, POLR1F, PTEN, ANXA6, SPRYD4, URM1, DSTYK, HSPG2, ANKRD33B, TLE5, ACTC1, TMED9, CPS1, GPD1L, DAZAP1, PSPH, DDX56, NCOA7, CXXC5, ALDH3A1, BAG4, PRRC2B, HGSNAT, TP53INP1, PPP1R26, SKIL, TEX10, PRKAR1A, CNOT12, HDAC1, BRD9, TAF5L, CDV3, ARL6IP5, ADAM9, COL3A1, GSTM3, IFIT2, ACLY, KDELR1, OSBP2, PPRC1, PPP6C, SERBP1, ATOH8, RBL2, SET, PTMS, SRRM2, SREBF2, WDR4, PSAP, ANOS1, VMA21, TMEM14A, LRRC8A, SCARA3, PIGL, RPL41, EMP1, ACTR2, CPA4, USP36, ZNF24, OASL, AIF1L, SLC12A4, SPC24, PEG10, BTN2A1, SLC7A5, IGFBP3, PGM2L1, B4GALT4, PCYT1A, ESYT2, SYNM, PGRMC1, SPHK1, CCNE1, TNFAIP8, KDELR3, TMX2, C12orf57, TRIM37, CLU, CDC50A, SS18L1, WDR19, CYBRD1, C2orf69, ACP2, RTN4, ADAMTS6, YWHAQ, MKRN2, FGF2, MT-ND2, NTN4, CMTM4

Column: 12915_2016_279_MOESM4_ESM.xlsx-Gene_Expression-Unnamed_1
Genes (1086): DPM2, HMG20B, ZDBF2, LAMB2, TMEM248, ENG, SFXN3, MMS19, TCTA, RBM3, NOLC1, TAF5L, B4GALT1, GINM1, GOLGA2, CBX1, PARP4, UQCC5, DISP1, ST6GALNAC6, POLR1B, FASN, MORC4, TPM1, LONRF3, PPM1G, TTC13, NDFIP2, ALDH3A2, SLC25A46, HSP90B1, PTP4A2, CRLF1, ACTG1, FAM222B, GPR180, CD63, RALGDS, OLFM1, DYNLT1, PFKFB2, SLC25A43, SS18L1, SFXN4, ARIH2, LRP11, FXR2, ARC, CYP1B1, SPEN, ZC3HAV1, TCF7, PGM2, DDIAS, VLDLR, IGF1, ITPRIPL2, SLC12A4, RNF213, EEF1A2, CACYBP, DLX1, CIRBP, AP2B1, POLR2L, SPRYD4, PODXL2, KLHDC4, GRN, BIRC2, GGA3, NFE2L1, ODR4, SMPD4, LPCAT3, WDR19, IQCB1, IGBP1, PHLPP2, KTN1, NCR3LG1, CUX1, FOXRED1, CRELD2, GALNT10, YTHDC2, TNFAIP1, STIM2, SH3GL2, GBP1, ARL6IP1, GLB1, CCND1, PTEN, TMEM87B, CCNG2, PPT1, CDH13, IFI44, NDC1, WDR1, SERPINE2, TMED9, P3H1, TAGLN2, MXRA5, WRNIP1, SLC30A5, IDE, ALDH18A1, GDA, ACOT9, MAN2B2, NUB1, LRRC8A, MAPK6, PSPH, RAP2A, PTPRA, DENR, SPHK1, SH3RF1, TMEM14A, ANKRD52, ANXA3, PPP6R3, XPC, SH3BGRL2, NAA50, TSN, DBN1, SLC35D1, PGM2L1, TBC1D4, SEC24D, FOXN2, STK39, IARS1, FEM1B, CDKN1A, FOXQ1, OAT, PDIA4, SLC16A1, GLUD1, INTS11, FLVCR1, LMBR1, PTMS, ANKRD40, KMT2D, AGPAT2, TAGLN, RHBDD2, TXLNA, TMED5, INTS1, PXDN, GPR157, KAT5, COL4A1, COL4A5, CDV3, TSR1, DDB2, SKA2, CLPTM1L, COPB1, ITGA1, DDIT4, SKIL, SGMS1, ME1, SLC7A11, CHST3, STAG2, TPRA1, CDC25B, ATM, KIF5B, TRAM1, C22orf39, TNFRSF10D, MAPRE1, NNT, ATRX, RAB31, BMF, KRCC1, ZNF860, MTNAP1, NELL2, PTPN13, CCL2, HPCAL1, TRAM2, MTDH, GLCE, B3GALNT1, STARD7, RFX5, RFXANK, WDR4, SYNE1, UNC5D, GCNT2, CSRP2, STK10, TTL, SULF2, SLC9D1, COL3A1, MRS2, TNFAIP8, SLC25A12, TRAP1, COL18A1, ADAR, NUPR1, SCRIB, MAP3K20, IREB2, ETF1, TAF13, CT83, XPO4, RASIP1, HACL1, DPP3, SMPD1, SREBF2, SGPL1, SPATA2, CLIC1, GOLGB1, MAN1B1, TLR4, MYC, RNF11, DENND5B, GM2A, CDK2, TMSB10, SF3B3, DPYSL2, IGSF3, DUS1L, PMPCB, IGFBP5, SETX, SNIP1, BTG1, PANK3, F3, BEGAIN, CTNNAL1, ARPC5, BASP1, PLEKHA2, MRAS, AMIGO2, CDC7, SLC6A8, GOLT1B, GLUL, PPA2, ABR, SYNC, GBP2, MPV17, PTPN14, GLO1, HSPA12A, KCTD20, AHNAK2, CNOT12, GBA1, ESD, NDUFAF3, SGSH, TRAPPC11, PTGES2, PLP2, DHRS3, CACUL1, PYGL, ITGA2, SYNCRIP, BTN2A1, NTN4, HAS2, HECTD3, NPNT, PRDX5, CSE1L, SLC2A12, ADAM15, KIF26A, BTBD1, EMP1, PLEKHB2, PSMA7, MCM6, CD109, MAP3K12, MEST, YWHAZ, SET, MBNL1, PHTF2, DOT1L, RPL41, ANOS1, U2AF2, RABAC1, PITHD1, HMGN2, DPY19L1, CTDSP2, ECEL1, SUZ12, SMC1A, MAL2, ERO1A, CMPK1, MTMR12, CDC25A, PMP22, CLUH, KIRREL1, COX7A2, GRAMD2B, FUBP3, ALDH3A1, MKRN2, PAICS, CCNF, BLOC1S6, GSN, AMBRA1, SUMO2, ADAMTS6, MFAP2, POLR1F, CCDC50, RPS6KA4, IPO8, FBXO5, ACTC1, PPP1CA, DNMT3A, AIF1L, POP1, GSTM3, TDP2, TMEM237, CTDSPL2, DUSP2, GDI1, SLC3A2, TULP3, MEGF9, ATG9A, MFSD12, COPS2, HPDL, RASSF3, HYOU1, POLD2, SLC7A2, FN1, GALNT13, CLIP2, DDAH1, MYOCD, CRTAP, PKIB, MYO1C, STOM, CREBRF, NEK10, SERPINB1, NT5E, INSIG1, TMX3, ARPP19, ZBTB5, MYOF, GPKOW, IFIT2, KLHL15, STXBP4, CXXC5, UGGT1, TUBB2A, SRD5A1, AP4E1, ARPC1B, CYFIP2, DDX5, IPO11, MYBBP1A, TGFB1I1, RHOQ, PPP1R2, CHP1, MKI67, ABCC3, ARHGEF40, FNBP1L, VMA21, MICU1, TPM4, VDAC1, SFXN5, SLC15A4, MTMR4, RBM19, UBE2V2, WDR43, RSU1, EARS2, HCCS, TMEM64, FN3KRP, ZNF664, CFL2, AKR1C3, FOXM1, FLVCR2, MYH9, ARMCX3, DCAF7, FOSL1, MAGT1, MYADM, SLC12A2, PLD3, TNFAIP2, PRKAR1A, RBL2, CD9, CCT5, TBC1D16, SLC30A1, ZNHIT1, DPY19L3, ZCCHC2, FSTL1, DCK, DELE1, ADAM17, HIPK3, RASGRP1, DONSON, OTUD4, B4GALT4, WASHC4, HLTF, BTBD3, C11orf58, HOXA10, SETD7, HERC4, GLIPR1, ILK, TUB, LAGE3, TP53INP1, ATP9A, CEP78, CENPI, FOLR1, BZW2, RNF130, USB1, TEAD2, PABPC4, ESYT2, PPP1R26, MSRB3, KHNYN, KPNA6, AKAP12, MAP2, TGFBR2, EFCAB14, CD55, PPM1H, PPRC1, PIGL, PACSIN3, KIF23, ERLIN2, FSCN1, SLC11A2, ZFP36L1, PIK3R3, MARCKSL1, SRPRA, PUS7, CAPN15, DKK3, HSPG2, MCRIP2, NUP155, FAM234B, RAC1, USP14, TUBA1A, AXL, IGFBP6, PIM3, CCNL2, MEAK7, TROAP, PSMG4, SAR1A, ATOH8, TUFM, LTBR, TNS3, RUFY1, SERBP1, SLC20A1, UGDH, PSMD4, PTPRJ, GFM2, CRIP2, CCNE1, IL27RA, ARSB, OASL, ZNF529, IGFBP3, SLC4A7, GGPS1, RASEF, SLC43A2, CBFB, ASNS, LUZP2, CPS1, DDX56, AARS1, WNT5A, ALG1, COA7, DCLK1, TNFRSF12A, PTGFRN, TEX10, IL11, PPP3CA, MT2A, TNC, AMMECR1, SLC39A1, RNPS1, MTF2, USP36, POLR2A, RFK, FBLIM1, DICER1, PPT2, BAZ2A, VIRMA, VGLL4, EIF1AX, APEH, PSAT1, SNX12, TSPAN12, DYNC1LI2, SDC1, DGKD, RNF4, ACP2, PICALM, ATL3, LENG8, TGFBR1, SREBF1, HCFC1, TRAF7, HMCES, ENOSF1, MPC1, DAZAP2, AGO4, OXSR1, PKP2, PNMA2, KYNU, UBA2, WNT10B, CCDC85C, TM9SF3, TLE5, HEATR5B, GCLM, CDC50A, CTSB, GPR153, BIRC3, NUDT4, FGF2, ARPC3, STAT5B, NCOA7, ATP10D, PPP4R3A, LTBP1, PARVA, SNRPC, PDCD4, RDX, PPIP5K2, PDE3B, MDK, DSTYK, GLIPR2, FIBCD1, RDH10, ANP32E, C4BPA, KLHL21, DENND4B, IDH2, EDIL3, SCML2, NAP1L1, PDGFC, SMIM13, ARL6IP5, AMFR, ITGA11, SACS, PELP1, SAMHD1, DOK7, FOSB, KCNK3, NBEAL2, RRP1B, MAN2A1, CPA4, TCOF1, BCCIP, PGAM5, NDUFAF8, ADAMTS8, CFAP20, PSAP, ST7L, ARNT, TOMM34, PXN, ATP11C, CLIP4, KHSRP, TUBB6, LTAP1, SLC38A10, LITAF, PSKH1, CNOT1, VPS41, SCARA3, RETREG1, SH3BGRL3, BRI3BP, SPC24, ADAM9, FBXO32, UBR1, ARFGAP2, GRPEL1, ZNRD2, ENTPD7, OPTN, HNRNPA1L3, VPS8, TMBIM6, BMP6, PCYT1A, CA12, IRAK2, CYBRD1, SAMD12, PSMB2, CAPN2, STAG1, PLA2G4A, AHR, CSRP1, ITGB1, NCBP2, MRTO4, TPM2, PDXK, SYNM, PPARGC1A, KLF10, RPS27L, SPPL2A, ZDHHC3, LPL, CCDC80, FAM114A1, FUCA2, SCAF11, UBE2Z, RHOA, ACTR2, ENTR1, ANXA6, CCNA2, ATXN2L, FER, AKR1C1, TCERG1, ATF6B, SPSB1, PURB, IRS2, PDGFA, IGF2R, ORC1, NANS, FTL, LATS2, MAP2K3, UNK, HTATIP2, NPTX1, FBN1, PUDP, L1CAM, CLU, HGSNAT, H3-3B, NAB2, CDC42, UNC119B, C1orf198, GABRE, HNRNPH3, NOP58, NFE2L3, TRIM37, FYCO1, AK4, COL8A1, AMD1, TNPO1, PPP1CC, ADAM12, USO1, PGRMC1, ITGA5, ZFYVE27, RRP15, SFN, OGT, ARF3, SH3BP5, EPDR1, RNF167, HDAC1, C12orf57, JPT1, EFNA1, RCN3, NFATC4, COL4A2, DERA, VBP1, TMEM101, COPS7B, DSN1, MXD4, CASP4, CGA, GPD1L, MZT1, IDS, TMEM168, KCTD15, SMARCA1, CCDC43, PFKP, UGCG, PEG10, RSL1D1, OSBP2, SQSTM1, PCNX3, ACO1, SENP2, CCDC51, REXO1, CMTM4, FAM107B, FSTL3, MYL9, PAFAH1B2, C4BPB, IMPDH2, PSMG3, PPP6C, RIMOC1, NARF, ST6GALNAC4, COMMD2, ASXL1, MYPN, LNPEP, MED28, PBX2, CACNA2D1, TLK1, CERK, KANSL2, SCARB2, NPR1, NOP56, C2orf69, SLC1A4, CHIC1, MYL6, AKR1C2, TMTC3, PGAM1, MOB3B, NAV1, TFAM, PYROXD2, PRRX2, ATF4, NREP, HNRNPA1, MSLN, KLHL42, OGDH, PGK1, FKBP10, DCAKD, RECQL, RTN4, CLNS1A, PDK1, CMTM6, KMT2E, EMC7, C3, TXNDC12, TWSG1, CTU2, IL6, SMYD5, CAPNS1, ACSL4, GPRC5A, LMO7, CDH2, TSPAN4, POLR3G, WDR36, TRIM14, PPIF, HMGA2, ACLY, BMERB1, FKBP4, CDYL, SGK1, TTC3, MANF, LMNA, TMEM9B, BCAP29, LAMA4, TMEM33, NACC1, ABCE1, IPO7, SAMD4A, ZNF24, CARNMT1, IGF2BP1, TFB2M, URM1, PERP, COL4A4, SDC2, NIPSNAP3A, POLG, COL15A1, TSPAN9, TCP11L1, HSPA9, ALCAM, CCN5, ANAPC5, CNPY4, SELENOT, DTX4, NBPF1, MRPS18A, NCEH1, PMVK, LGALS1, CHD1, SACK1D, HPD, CILK1, H2BC12, LOXL2, UBFD1, ANKRD33B, SLC7A6, DSP, NACC2, DAZAP1, MBOAT2, FBLN1, GPI, KRT7, FLNA, FAM133A, ZNFX1, USP22, PABPC4L, KDELR3, NEK6, PPIC, CGGBP1, ITGAV, RAB23, ZC3H12C, TRMT1, BAG4, LOXL4, PALMD, BAP1, DST, APPBP2, ISG15, YWHAQ, PAM, MCL1, DDAH2, INO80, TP53I3, MICB, GEMIN5, SERPINI1, IDH1, CTSL, SRRM2, POGLUT2, AGPS, SLC7A5, BRD9, KLHL13, ZC3HAV1L, SIGMAR1, HTRA1, HSP90AA1, POLQ, KIF20A, BRD8, NAA25, ATP8B2, CALD1, ATP5PB, GFPT1, SDE2, MKNK2, SLC48A1, AQP3, NUCLEOLIN, YWHAB, KCNG1, EFEMP1, AGO2, SPINK4, UNC45A, RAB11FIP1, MAGED2, NF2, UCK2, SLC16A3, SERAC1, KDELR1, RXRA, ZNF367, TMOD3, TAF7, MATN2, PACSIN2, ERGIC3, GSTCD, IL1RAP, SESN3, NEK7, NUP153, ZBTB7B, SSH1, ELK4, LAMB3, SPOCD1, CNN3, CCN2, SLC16A6, CZIB, SLC23A2, SLC5A6, NES, RARS1, RAB8B, TOMM20, RC3H2, ANKRD1, PNRC1, RANGAP1, BCL2L1, SLC26A2, OBSL1, TMX2, YOD1, BLCAP, SCAP, CALM1, SNCG, AIDA, EID3, TRAK1, SCML1, CKAP4, FKBP9, PIEZO2, CPLANE1, NFIA, EMC10, FERRY3, ANAPC16, EIF5, DNAJC10, WBP11, N4BP2, IFRD2, PODXL, COPG1, GCN1, RCAN1, GSTM4, ARHGAP21, PLPP3, CIAO2A, SLFN5, SEMA3C, PLA2R1, AJUBA, RPL15, IL7R, UTP14A, CMKLR2, SH3BGRL, TMEM106C, UBLCP1, CORO1B, GABARAPL1, BCAS4, MAT2A, INF2, METTL9, ANXA4, NDUFA5, CASP9, MKRN1, ACADM, CEBPZOS

Column: 12915_2016_279_MOESM4_ESM.xlsx-Exon_Usage-Exon_usage_changes_after_hnRNP_A1_knockdown_FDR_0_1; 12915_2016_279_MOESM4_ESM.xlsx-Exon_Usage-Unnamed_1
Genes (114): SKA2, DPP8, PRKAA1, SNX14, PIGN, LAS1L, KIFC3, DMWD, TANK, RBM39, DSTN, PPIA, AKR1A1, CHD1, PFKM, SMPD4, COA4, CAPRIN2, BAZ1A, CSNK1A1, ANKRD10, BCL2L12, BRD9, MAGOHB, RAB28, DNAJC10, TPM1, SRP9, VAPA, LIMCH1, EFCAB14, AGO3, LRRFIP1, ORMDL1, TUSC3, CENPE, PICALM, MTRR, BIRC6, PKM, STOML1, FUBP3, ANXA2, NIPA2, DST, KYNU, ALG5, KTN1, LRIF1, EEF1D, PARPBP, PPIP5K2, ZNF207, ZNF789, MT1E, TFPI, CD164, NCOR1, FXR1, ARHGAP12, MBNL1, UQCRB, C2CD5, HNRNPAB, USP8, ERBIN, NONO, MORF4L2, GNAS, MRI1, UBP1, DICER1, IL4R, PLOD2, CSNK1G3, MAP4K4, BRD8, LIG3, OFD1, GANAB, TXNRD1, PPHLN1, RTN4, KAT6A, GALNT7, SKP1, STXBP5, PAM, PIP5K1A, GOLGA2, PALB2, KIF23, MACROH2A1, DEPDC1, FBXO38, VPS13D, RPS24, ZFAND1, HDDC2, ITGB1, LETM2, HNRNPC, MFF, MPHOSPH6, ASPH, EDRF1, ERGIC3, FN1, ITPRID2, MEAF6, CEP78, TUG1, MPRIP, SEC11A

Column: 12915_2016_279_MOESM4_ESM.xlsx-Disease-ass_gene_w_hnRNP_A1_bp-Disease-associated_genes_with_hnRNP_A1_binding_peak_in_cassette_exons_-_50_bp_intron
Genes (42): EIF2B5, LDHA, ACAD9, D2HGDH, SPEG, VPS45, CTNNA1, ASPM, MET, WAC, PLAGL1, NUMA1, ACTB, BCS1L, SLMAP, FZD6, NBEAL2, DNM1, COL12A1, ADAM10, CAST, ATP2A2, HNRNPA1, ZNF644, DYNC2H1, PTEN, HELLS, CALM2, PPOX, CLHC1, NONO, MATR3, KIF23, DDX3X, BRCA1, TSC1, HINT1, ALG11, NSD1, IFT80, YWHAE, TFB1M
